Source: Rummagene, which extracts columns of genes from supplementary tables. Genes are given as human symbols even where the study used another organism, and not in the table's order.

Genes (404): MTRR, CAV2, SATB1, LMCD1, TMOD3, AKT3, OXTR, TMEM14A, SQOR, ERAP1, PRXL2A, CYB5D1, CD24, OCIAD2, CHRDL1, EIF1AY, ADARB1, PDLIM5, SLC8A1, FAT4, PAPSS1, M1AP, BDKRB1, PROS1, TPM1, SERPINB7, NUP210, AHNAK2, GALNT6, ARHGEF9, KIT, ARRDC3, EYA1, PRKAR2B, PSG4, TMEM98, IDS, DYSF, DYNLT1, ABI3BP, CEP57, ZNF701, CNKSR2, MGARP, COL12A1, SLC19A1, ROBO1, COL5A2, GFRA1, SIMC1, LYPD6, ID1, FSTL3, PRUNE2, NOX4, KIF5C, TGFBI, AGTR1, NREP, ACSL5, BHLHE40, SNUPN, IAH1, PPME1, PDLIM4, SERPINA3, LDOC1, PRIMPOL, EREG, ZNF711, DDX60, PHACTR2, RNF144B, GOT1, ELOVL7, GALNT13, SEMA3C, AMIGO2, HERC5, GLDC, ARAP2, GPR137C, SAMD12, SGK1, ATP6AP2, L1CAM, TRIB2, IGFBP7, RGS4, B2M, FAM120C, DSC3, ATRX, CYP1B1, CAMK1D, SLCO4A1, EYA2, EPHA4, PRICKLE2, IGFBP4, MAP7D3, TSPAN13, MAL2, CAMK4, ETV4, NPR3, CASP4, SIRPA, LAMC2, PLPP4, EYA4, KLHL4, FAP, NT5E, ABLIM1, USP25, C21orf91, MTM1, ANXA3, GALNT10, PLCXD1, POLR3G, CLIC3, COL5A1, FHL1, MEDAG, ERAP2, OGFRL1, SLIT3, CRIP2, STXBP6, NAT10, GDNF, CFAP263, PLCE1, CLMP, RGS7, CACNG4, ENPP2, DKK1, ALOX5AP, GABRE, ZNF804A, TSPAN5, NRXN3, TLL1, CCL2, RBMS3, PRDM1, B3GNT5, NMT2, SPTLC3, DCBLD1, KLF6, FZD6, APBA2, PPP2R2B, ITGB3, TGM2, HK2, UFC1, HOMER1, CPEB2, TENM2, PTPRE, MAP1B, SNAI1, SLC27A2, CCND1, SLC41A2, FBN1, HOXC8, GALNT3, FBXL2, SYNGR2, CHST2, GALC, ZNF506, PSG9, PRRG1, NFIA, SRGN, FLNC, ZNF300, ADAMTS5, SHISA2, CDH6, PLEK2, ADGRL2, UCP2, SULF2, RHOBTB3, SPOCK1, PMEPA1, GPR160, CHIC2, IDH2, ADAMTSL3, PRICKLE1, DDX60L, PSG1, NPPB, PLAC8, JAG1, ZFHX4, JUNB, PYGL, CYFIP2, INPP4B, KATNAL1, CARD11, TUBA1A, PRKAA2, SCD, DSC2, PSG3, CRISPLD2, ALDH1L2, TMEM201, HHIP, RPL10, RAPGEF2, TBC1D19, MUC1, GAB3, LAMB1, LY6E, APBB1IP, ATG10, RHOB, VASN, TUBA4A, MLLT11, AR, SH3BGRL, SVIP, TES, GLIS3, TLR4, ADAMTS1, ENAH, RRP12, FBLN1, KCNQ5, MKX, PLAU, H2BC3, P2RX5, DNER, C3, ARHGAP31, PXDC1, GFPT2, ZYG11A, MACROH2A2, TRPC4, DENND3, FAM171B, H2BC14, HBEGF, PTPN13, TFAP2C, ITGA5, ZNF518B, TGFB2, GDI1, TFPI, CHORDC1, PLS3, PLXNA3, MAMLD1, BCOR, TGFBR2, PDGFC, TIMP3, KRT34, MSMO1, RPL27A, INSIG1, S100A11, PGM2L1, SEMA3A, IL7R, CRACR2A, CASK, ADM, COL4A1, NIBAN1, CDK14, ETV5, SSBP2, MGST2, GAN, SLC46A3, CENPK, LRRC7, CLDN1, SIM2, EML1, BGN, SATB2, GULP1, LOXL1, MEIS1, PGF, AK5, ELAPOR2, LPCAT2, UGT8, TNS1, F2RL1, FAR2, NUAK2, PAX6, PDGFA, JPH1, PSG2, PEG10, CHRM3, CHST11, IGFL1, ATL1, CD82, PERP, ZEB1, PRPS2, CEP15, ARHGDIB, CNNM1, CLU, ELAVL2, RBP7, IL1R1, AOX1, CPNE2, ITGBL1, MPP1, RASA1, LTBP2, DOCK10, OLR1, FOXP1, ADAM12, RAB27A, STXBP5, ARB2A, MAN1A1, CD109, ZNF32, KCTD14, CYP2R1, ITGA4, HPSE, TOX, ANPEP, HOXB2, SYTL4, TNFRSF11B, TNFRSF21, MRC2, H1-3, KLHL5, ALDH1A3, GLIPR2, MMP2, EOGT, DIPK2A, SEMA7A, DGKI, PMP22, SCARB1, ZNF93, HSPA12A, KDM5D, MID1, FBXO32, GLIPR1, PLAT, HACD1, CORO2B, IQGAP3, BMP1, SYNC, MRPS30, MPP7, TMOD2, G0S2, THRB, SYT14, ST3GAL1, CDH11, CADM4, SSTR1, TMEM52B, MSC, TMLHE, ARL6IP5, NEDD4, APBB2, MARK1, ARHGEF26, BKGD, GPR176, CPE
Column: pone.0017982.s001.xls-comb_fold_2_0_txt-genesymbol
Caption: **Table S1**  Complete list of 409 genes differentially expressed more than 2-folds in Cr(VI) transformed cells. (XLS)  Click here for additional data file

Genes (359): PGM2L1, PPP2R2B, SIM2, IQGAP3, SEMA3C, DIPK2A, PERP, ADAMTS5, MGARP, NOX4, MAP7D3, GDNF, GLIPR2, OXTR, ZNF32, PLEK2, NIBAN1, CASK, ALOX5AP, AR, HBEGF, FAP, MAN1A1, ETV5, CNKSR2, IAH1, HSPA12A, MKX, GFPT2, DENND3, ARHGEF26, IDH2, CHIC2, DNER, SVIP, CRIP2, FLNC, KIT, PRPS2, OGFRL1, TGM2, PSG5, PEG10, RAPGEF2, HOMER1, CHST2, LTBP2, PPME1, IGFBP7, DSC3, FAM120C, TMOD2, ATP6AP2, SNUPN, TFPI, ATRX, AGTR1, SNAI1, SERPINA3, SCARB1, S100A11, GDI1, PRICKLE1, ITGA5, DDX60L, ERAP2, TUBA4A, INPP4B, SEMA3A, COL5A1, GALNT3, CAV2, ZFHX4, UFC1, ELOVL7, LYPD6, ARHGDIB, PAX6, DYSF, TGFB2, CDK14, PRKAA2, IL7R, ENAH, MEIS1, SHISA2, SYT14, LY6E, ABI3BP, FBXL2, SLC19A1, HHIP, ITGBL1, H2BC3, MSC, IGFL1, SEMA7A, CCND1, CDH6, PLS3, SPTLC3, TMEM98, ZNF506, CACNG4, APBB1IP, NPPB, KRT34, DCBLD1, PLCE1, PDGFA, CLMP, H1-3, SLCO4A1, LAMB1, CPEB2, CHRDL1, GABRE, PRIMPOL, NPR3, BGN, AOX1, ARHGEF9, ADAMTSL3, ID1, JUNB, NREP, TUBA1A, CHST11, PSG1, THRB, CHRM3, FBXO32, CLU, FHL1, EYA1, RASA1, LAMC2, NUP210, TGFBI, FBLN1, PDLIM5, HOXB2, B3GNT5, H2BC14, CFAP263, BKGD, TSPAN5, OCIAD2, TSPAN13, BCOR, NT5E, NUAK2, EIF1AY, PRKAR2B, CYP1B1, PXDC1, MACROH2A2, SIRPA, PDGFC, DYNLT1, NMT2, PRICKLE2, ADAMTS1, CEP57, MAL2, ADGRL2, ADM, PLCXD1, PLXNA3, KDM5D, ATG10, DOCK10, TGFBR2, ZEB1, SYNGR2, PRDM1, M1AP, EML1, GALNT13, SLC41A2, ANXA3, EREG, SCD, MGST2, JAG1, TPM1, ARB2A, RPL10, AKT3, SLC46A3, RBMS3, LMCD1, GLIPR1, STXBP6, FAM171B, MRC2, NEDD4, SH3BGRL, TLL1, MAMLD1, ADARB1, TRPC4, CAMK1D, JPH1, MLLT11, ETV4, CYB5D1, MPP1, CRACR2A, UCP2, MRPS30, ADAM12, SULF2, FSTL3, AMIGO2, CHORDC1, RAB27A, PSG3, CYFIP2, KLF6, SLIT3, PLPP4, RGS7, APBA2, SLC8A1, SLC27A2, BMP1, GFRA1, ZYG11A, LPCAT2, FAR2, SATB2, TES, EOGT, ST3GAL1, GALC, CPNE2, EYA4, KIF5C, PROS1, CORO2B, GPR176, OLR1, TMLHE, TNFRSF11B, TLR4, ZNF701, BHLHE40, CADM4, PSG2, COL5A2, RRP12, TRIB2, CRISPLD2, ZNF300, RHOBTB3, CYP2R1, F2RL1, FZD6, KLHL4, SIMC1, BDKRB1, GPR137C, ELAVL2, PSG9, RHOB, LDOC1, DSC2, MEDAG, SGK1, ARRDC3, PHACTR2, PDLIM4, IDS, L1CAM, TMOD3, PGF, SSBP2, HOXC8, IGFBP4, GALNT10, FOXP1, RNF144B, TFAP2C, CD24, B2M, SYTL4, PTPN13, CPE, PRRG1, ALDH1A3, GPR160, CD82, GLIS3, MAP1B, DDX60, ERAP1, ZNF711, TMEM201, INSIG1, RPL27A, CNNM1, STXBP5, GULP1, ELAPOR2, DGKI, UGT8, MID1, CLDN1, NAT10, GAB3, ACSL5, TIMP3, MSMO1, EPHA4, PAPSS1, HPSE, ABLIM1, LOXL1, SSTR1, MMP2, EYA2, PMP22, DKK1, HERC5, USP25, SATB1, ITGA4, PYGL, KLHL5, GAN, COL4A1, ZNF518B, CASP4, IL1R1, TBC1D19, SAMD12, SYNC, MTRR, CENPK, NFIA, ATL1, MTM1, ITGB3, FAT4, FBN1, RBP7, KCNQ5, APBB2, HACD1, COL12A1, PMEPA1, ANPEP, ZNF93, PRUNE2, CD109, GOT1, VASN, ROBO1
Column: pone.0017982.s001.xls-Sheet1-Unnamed_7
Caption: **Table S1**  Complete list of 409 genes differentially expressed more than 2-folds in Cr(VI) transformed cells. (XLS)  Click here for additional data file

Genes (41): SERPINE1, MICAL2, KLF10, SEMA7A, MT1G, RAPH1, TNFRSF11B, ANGPTL4, ADAM19, PODXL, CD82, IGFBP3, DSEL, LIF, ARRDC4, SACK1G, EMP1, DUSP6, GNL3L, VEGFC, RPL27A, CCND1, MT1X, ANKRD1, SPRY4, NT5E, RCL1, NEDD9, MACIR, EPHA2, EFNB2, HMOX1, ETV5, MT2A, TGM2, WNT5B, UBASH3B, SNAI2, FOXD1, EVA1A, SLIT2
Column: pone.0017982.s002.xls-common_UP-Unnamed_4
Caption: Complete list of 91 genes shared similar expression changes in both Cr(VI) transformed and control cells. (XLS)  Click here for additional data file

Genes (45): CKB, IL18, GJA1, SLC27A2, DHRS3, PCMTD1, SEMA3E, PLD1, SLC9D1, BMP4, ITGB4, HMGCS1, HTR1D, KLHL24, PIEZO2, PLTP, SULF1, TMPRSS15, MGARP, SLC38A4, HBP1, STARD5, MCAM, CDKN1B, GPNMB, TMTC4, GABARAPL1, RASGRF1, PAMR1, ST6GALNAC2, CCNG2, CNKSR3, TSPAN18, CPVL, STAT2, SMIM14, SECTM1, CD24, ABHD4, GXYLT2, HACD4, ENPP1, PNRC1, CXADR, SMOC1
Column: pone.0017982.s002.xls-common_down-genesymbol
Caption: Complete list of 91 genes shared similar expression changes in both Cr(VI) transformed and control cells. (XLS)  Click here for additional data file

Paper: PMC3060877
